Paper: PMC4884950
Source: Rummagene, which extracts columns of genes from supplementary tables. Genes are given as human symbols even where the study used another organism, and not in the table's order.

Column: oncotarget-07-7732.nxml--Symbol
Caption: As shown in Suppl. Table **1**  Differential gene expression upon GDF-15 gene silencing in glioma cellsSERPINE1GDF15RGS4ITGB3CAPN3MICAL2PLATTNCPLAURL1CAMPTMAJUNSLC2A10CD59ACADVLSLC25A46DDR1TPST1PON2LEPREL2GNA11KYNUHIPK2PLIN3TMPOUBE4BANXA1MLLT11
Genes (28): JUN, UBE4B, SLC25A46, PTMA, TMPO, CD59, KYNU, GDF15, SERPINE1, GNA11, RGS4, ANXA1, TNC, PLAT, MICAL2, L1CAM, DDR1, HIPK2, TPST1, CAPN3, P3H3, ITGB3, ACADVL, PLAUR, SLC2A10, MLLT11, PLIN3, PON2
